Paper: PMC8110515
Source: Rummagene, which extracts columns of genes from supplementary tables. Genes are given as human symbols even where the study used another organism, and not in the table's order.

Column: Table_1.XLSX-Univariate_COX_OS-gene; Table_1.XLSX-Univariate_COX_DFS-gene
Caption: 1.6 Mbp of the genome. The captured genomic regions included 1,021 genes (shown in **Supplementary Table 1**)  Click here for additional data file
Genes (123): ABCA13 ACIN1 ALK AR ARID2 ATM ATR ATRX AXIN1 B2M BRCA1 BRD3 BRD4 BRIP1 BTK C8orf34 CARD11 CD5L CDK12 CDKN2A CEBPA CIC CREBBP CRLF2 CSF1R CTNNB1 CYP2D6 DDR1 DICER1 DNMT3A DOT1L EGFR EPHA2 EPHA3 EPHB6 ERBB2 ERBB4 ERCC3 ERCC5 ETV5 FANCC FAT1 FAT2 FCGR3A FGF12 FGFR4 FLT1 FLT4 FOXQ1 FYN GNAS GRIN2A GRM3 HCN1 HRAS IGF1R IKBKE IL6ST IL7R INHBA INSR IRS2 JAK2 JAK3 JUN KDM5A KDR KMT2C KNSTRN KRAS LRP1B LRRC7 MAF MAGI2 MAP2K4 MED12 MSH2 MTOR MUTYH MYC MYCN NFATC4 NOTCH1 NOTCH3 NOTCH4 NTRK1 NTRK3 OR11G2 PBRM1 PDCD1 PDGFRA PDGFRB PIK3CA PIK3CG PIK3R1 PMS2 POLD1 POT1 PPM1D PRKDC PRKN PTCH2 PTEN RB1 RET ROS1 SETD2 SF3A1 SGCZ SLX4 SOX2 SOX9 STAG2 TNFAIP3 TOP2A TP63 TP73 TUBA3C VHL WRN WWP1 ZFHX3 ZFP36L1

Column: Table_1.XLSX-Multivariate__COX_OS-Unnamed_0; Table_1.XLSX-Multivariate__COX_OS-id
Caption: 1.6 Mbp of the genome. The captured genomic regions included 1,021 genes (shown in **Supplementary Table 1**)  Click here for additional data file
Genes (24): B2M C8orf34 CDKN2A CEBPA DDR1 EGFR ETV5 FAT1 FGFR4 IL6ST INSR IRS2 JAK3 KNSTRN MYCN NFATC4 NOTCH3 OR11G2 PBRM1 PDCD1 PDGFRB PIK3CA PPM1D TUBA3C

Column: Table_1.XLSX-Multivariate__COX_DFS-Unnamed_0; Table_1.XLSX-Multivariate__COX_DFS-id
Caption: 1.6 Mbp of the genome. The captured genomic regions included 1,021 genes (shown in **Supplementary Table 1**)  Click here for additional data file
Genes (11): B2M CEBPA DOT1L EGFR IRS2 NFATC4 NOTCH3 NOTCH4 PBRM1 PIK3CA PPM1D
